Paper: PMC11618498
Gene lists read by software from the paper's tables and supplementary files (Rummagene). Names were converted to human gene symbols, whatever the organism studied; row order is not kept.

Column: 41467_2024_54848_MOESM3_ESM.pdf-0-Human_GeneSymbol
Genes (5): ZYX GSN PPBP LGALS3BP ELOC

Column: 41467_2024_54848_MOESM5_ESM.pdf-0-Human_GeneSymbol
Genes (6): PSMB6 HSPA8 TXNDC5 UBB ITGB3 PRKCB

Column: 41467_2024_54848_MOESM5_ESM.pdf-5-ITGB3
Genes (7): HSPA8 ITGB3 UBB CLIC1 PRKCB C7 PSMB6

Column: 41467_2024_54848_MOESM6_ESM.pdf-0-Gene_Names
Genes (11): LDHA F13A1 C9 APOH C1QC C3 SERPINA3 A2M CFB NRP1 CP

Column: 41467_2024_54848_MOESM6_ESM.pdf-2-FN1
Genes (7): GAPDH ANG VWF TF LTF FN1 SLPI

Column: 41467_2024_54848_MOESM6_ESM.pdf-7-GSN
Genes (8): HSPA5 C4B THBS1 P4HB PFN1 GSN FCGR3A CD14

Column: 41467_2024_54848_MOESM6_ESM.pdf-8-HSPA5
Genes (10): PECAM1 RNH1 SELL HSPA5 VCL HSP90B1 CFL1 CR2 NME1 ACTN1

Column: 41467_2024_54848_MOESM6_ESM.pdf-9-CFL1
Genes (7): GRN MAN1A1 PPIF TKT PDIA3 CALR CFL1

Column: 41467_2024_54848_MOESM6_ESM.pdf-10-MAN1A1
Genes (5): RDX ARHGDIB MDH2 MAN1A1 RAP1B

Column: 41467_2024_54848_MOESM6_ESM.pdf-12-RAN
Genes (7): ALCAM CFHR5 EIF5A LGALS3BP TUBA1B RAN FETUB

Column: 41467_2024_54848_MOESM6_ESM.pdf-13-HPSE
Genes (14): GSR C3 CA2 CHEK1 FN1 F13A1 SLC4A1 LDHA A2M APOH SPTA1 SERPINA3 NRP1 TGOLN2

Column: 41467_2024_54848_MOESM6_ESM.pdf-14-FN1
Genes (5): PPBP TFRC FN1 PF4 TF

Column: 41467_2024_54848_MOESM6_ESM.pdf-15-TF
Genes (9): SOD2 CAT LTF GAPDH VTN ANG TF ANXA1 VWF

Column: 41467_2024_54848_MOESM6_ESM.pdf-19-ITGB1
Genes (8): PFN1 S100A9 MMP2 PRSS1 ENO1 ITGB1 P4HB THBS1

Column: 41467_2024_54848_MOESM6_ESM.pdf-20-MMP2
Genes (8): MMP2 GSTP1 CD14 HSPA5 SAA1 PTPRF C4B FCGR3A

Column: 41467_2024_54848_MOESM6_ESM.pdf-21-CDH1
Genes (11): SELL PECAM1 ATF6 CR2 RNH1 CDH1 VCL PKM NME1 LBP HSP90B1

Column: 41467_2024_54848_MOESM6_ESM.pdf-24-CALR
Genes (7): PDIA3 TKT MAN1A1 GRN PRDX2 PSMB4 PPIF

Column: 41467_2024_54848_MOESM6_ESM.pdf-26-MYH9
Genes (9): MDH2 RAP1B PAPOLA ARHGDIB B2M ACTA2 RAD23A MYH9 RAB10

Column: 41467_2024_54848_MOESM6_ESM.pdf-29-ACTA2
Genes (5): LGALS3BP ACTA2 HBG1 TUBA1B HBB

Column: 41467_2024_54848_MOESM6_ESM.pdf-30-LGALS3BP
Genes (8): POSTN PTPRJ TLN1 HPSE FETUB KHSRP CFHR5 LGALS3BP

Column: 41467_2024_54848_MOESM8_ESM.pdf-1-Unnamed_0
Genes (12): FN1 VWF HINT2 HLA-A FGL1 TTN PRDX2 FLNA RAB10 ATF6 PAPOLA LTF

Column: 41467_2024_54848_MOESM8_ESM.pdf-2-Unnamed_0
Genes (6): MANBA PRDX2 GRN PI16 HPN HNRNPA2B1

Column: 41467_2024_54848_MOESM8_ESM.pdf-3-Unnamed_0
Genes (5): ICOSLG HRG LILRA3 ZYX SCGB1A1

Column: 41467_2024_54848_MOESM8_ESM.pdf-4-Unnamed_0
Genes (8): GSTO1 GDI2 PSMA1 ICOSLG GDI1 SCGB1A1 HRG ECM1

Column: 41467_2024_54848_MOESM9_ESM.xlsx-Figure_2c-Gene_Names
Genes (21): HLA-A TF CA1 POSTN CA2 RAB10 HPN VWF CAT PRDX2 GRN HNRNPA2B1 FLNA ATF6 SPTA1 FN1 MYH9 PAPOLA TTN LTF FGL1

Column: 41467_2024_54848_MOESM9_ESM.xlsx-Figure_3f-Gene_Names
Genes (10): GDI2 GDI1 SCGB1A1 GSTO1 ZYX HRG PSMA1 ECM1 LILRA3 ICOSLG

Column: 41467_2024_54848_MOESM9_ESM.xlsx-Figure_5-PG_Genes
Genes (24): C4BPA GSTM2 ITGB3 PEPD FOXA1 ALOX12 CLIC1 APOB SERPIND1 HPN APOC4 RTN4 C7 PSMB6 PRKCB LTBP1 SLTM TXNDC5 HSPA8 CRHBP CLU OAF CD84 PPIF

Column: 41467_2024_54848_MOESM9_ESM.xlsx-Figure_6_ARS_Yes-PG_Genes; 41467_2024_54848_MOESM9_ESM.xlsx-Figure_6_ARS_No-PG_Genes
Genes (20): GSTO1 GC GSN SCGB1A1 KRT9 ZYX CTSS PSMA1 FCGR3A ICOSLG LILRA3 PTPRG NOTCH3 HRG GDI2 ECM1 TUBB C2 PPBP TMOD3

Column: 41467_2024_54848_MOESM9_ESM.xlsx-Figure_6_Fast_progression-PG_Genes; 41467_2024_54848_MOESM9_ESM.xlsx-Figure_6_Slow_progression-PG_Genes
Genes (11): CRHBP HPN GSTM2 CD84 LTBP1 ITGB3 APOC4 TXNDC5 PRKCB HSPA8 PSMB6
